Gene lists read by software from the paper's tables and supplementary files (Rummagene). Names were converted to human gene symbols, whatever the organism studied; row order is not kept.

Genes (20): HLA-DPB1, PRKN, ADRA2C, CDC34, HERC6, DYNC1I1, FBXL15, STAT5A, IRF7, OPRL1, TRIP12, UBA6, HLA-DRB1, HECW2, CXCL1, CDON, KLHL11, FBXO44, IL12A, DCTN3
Column: 5089371.f1.docx-0-Gene
Caption: Supplementary Table 1: the survival analyses of the top 20 nodes ranked by cytoHubba. Supplementary Table 2: comparison expression of CXCL1 in BRCA based on subclasses  Click here for additional data file

Paper: PMC8075662
